Source: Rummagene, which extracts columns of genes from supplementary tables. Genes are given as human symbols even where the study used another organism, and not in the table's order.

Genes (5): CDK2, HTR2A, STAT3, DRD2, CREBBP
Column: 50-1-E1.nxml-Table_1-PDB_identifier

Paper: PMC11684924
